Paper: PMC3936757 (part 1 of 2)
Gene lists read by software from the paper's tables and supplementary files (Rummagene). Names were converted to human gene symbols, whatever the organism studied; row order is not kept.

Column: supp_gkt1161_nar-02071-m-2013-File010.xls-Peaks_CHD8-2-Unnamed_5
Caption: Supplementary Data
Genes (2363): ALDH7A1, UROD, TRPM7, CREBZF, SOD1, FAM217B, GALR1, GDI2, PPP1CB, TSPAN33, NRDC, RPL22, MYOZ1, REST, SOBP, ORC4, WTAP, ZIM2, RPL10, PGAP1, STARD7, FCGR2A, RPA2, GPR3, EIF4G2, HDAC8, ARHGAP5, ZC3H4, ZKSCAN8, CDC73, MRPS33, ZNF615, LCA5, WDR26, INSL6, UBE4B, PLD3, ANLN, HOXA2, SOX6, SYP, BLOC1S2, UBA2, TGIF2, SEC63, GRAP, H4C3, NF2, PLEKHA6, SPRYD4, LRRC27, UBA6, MRPS16, STX16, TPD52, MLLT3, ENOX2, PSMB3, DDX5, TMEM59, RPL39, SAP30, MSI2, SLC4A2, RIOK2, ZNF34, GRWD1, MTMR10, OSGIN2, FOXO3, ATP2A2, ATP11A, CECR2, RUMY1, TARS1, POLH, USP7, HSPA5, MBD2, BSCL2, HAUS1, PSMD14, COPA, SCD, ETV1, SUMO1, CENPL, MICU1, CTHRC1, PYM1, ICA1L, MIER3, BCL2, DLX2, BORCS6, AFTPH, KHDRBS1, USP8, CREB3L2, NRG2, SSBP2, NRAS, NDUFS1, ERAP1, SLC11A2, NCLN, TTC9C, PAAF1, GNB1, OSTM1, ZCCHC8, GNPAT, EMC4, TFAP2B, ZNF2, BMS1, PRKD2, BZW2, EIF4E, LIN54, RPS27L, SMARCC1, CUTA, HNRNPUL2, MAP3K12, PRCC, PNRC1, TNPO3, ZNF644, DUSP11, RABGGTB, MTERF3, POLR3A, HSD17B14, ANAPC13, MFAP1, SRSF6, TXN2, LIN28B, KLHDC2, CAND1, RBM23, NUDT2, TIMM21, BTRC, RNF14, DLX3, LDAH, MANBA, INA, DLX1, PPP4R1, TRNAU1AP, NXT1, BCAT1, EIF2B5, ADK, BLZF1, ARPC5, H2BC17, FZD8, RUSC2, PRIM1, TMEM41A, RUMY2, MORC3, PLA2G4C, LMBR1, CALD1, PIAS1, KLHDC10, KAT6B, SEC61G, TSFM, MAP4K4, MRPL30, GNG12, SLC7A10, IFT56, PSMB9, HSPA13, ZC2HC1C, AREL1, ELP2, HBP1, NDUFB3, ZFTRAF1, C11orf65, ZBTB45, SLX4IP, RUFY1, RAB34, NR2F2, NT5C2, HIBCH, BANP, HOXC10, HNRNPH3, TMEM38B, SNRPF, IGFL4, CNN2, ZNF25, FAM13A, ZNF470, PICALM, NFATC3, GIN1, PSPC1, SACM1L, PRR3, SIX3, PNKP, KIF11, CNOT4, CFAP97, KDM4A, RPL13A, UBXN1, H1-3, OTUB2, NCSTN, SCYL2, ROCK1, TTC32, RAD21, PSMB5, STX3, ING4, SMC5, RPIA, IFT52, EPB41L5, DAXX, ELOVL5, SNRNP27, ISG20L2, HSPH1, UBAP2L, EIF4G3, GTF2B, NDUFA9, SLC35B1, ANAPC5, ORMDL1, AP3S2, CIC, ZNF250, SLC25A24, TUT4, ALMS1, DDX23, ABHD16A, HNRNPR, TSLIG1, FUT8, B3GALNT2, PIWIL1, UVRAG, NIPAL3, H3C6, EEF1AKMT1, HUS1, TRMT10C, SLC35D4, TUBA1B, ANKRD50, CCNL1, NCOA4, TIMM22, DYNC2I2, RBM7, NDUFB8, TOB2, NPC1, ADAM10, POLE3, ARL17A, CDC7, EEA1, ATF1, INO80C, FAM43A, NAA16, RBM39, ZNF77, TMEM123, RBM12, SGK1, POGZ, RRM2, CENPE, ATP5PB, TMEM39A, SLC17A5, ATG5, POU2F1, HNRNPH1, DHX57, TMPRSS9, PLA2G1B, ADAR, SUPV3L1, RACK1, SUV39H2, TIMMDC1, ESPL1, PIKFYVE, RPS6KC1, NBPF14, RPS15, HDGFL3, PRPSAP2, KDM5B, BAG6, NFYC, RASSF3, CCT4, ATN1, NAT10, ABI2, CNOT10, MINPP1, JRKL, SECISBP2L, SREK1IP1, SPATA6, IGF2BP2, TNRC18, CNBP, KDM2B, ZFHX4, COX7A2, SP1, PRIM2, ING3, MSL2, ATG16L1, MARK2, TBCC, PUS7L, TET1, ACAT1, ZNF606, TMED2, BNIP2, STAU1, HSF2, SOS1, SALL4, LSM4, SNAI2, CLOCK, PLXDC1, APOLD1, ROBO1, MRPL18, AGPAT5, FSIP1, BLOC1S6, UCHL3, NUDT1, SNAI1, MLH1, SPPL2B, TM2D1, SOCS5, ARHGEF1, SPATS2, PPP2CA, PSMB1, ZZZ3, QKI, PI4KB, USP49, TOPORS, MXD1, WDR12, EIF4A2, NAF1, FBXO16, MSH2, PPRC1, CDC27, KLHL21, PEX19, FOSL2, MPHOSPH10, NAB1, MTCP1, METTL16, MMAA, AP5Z1, CBX6, TSLIG3B, TFDP2, INVS, CRLF3, LRFN1, IGF2BP3, SF3B3, TET2, ARHGEF12, RAD23B, CLINT1, BBS10, DMXL1, RPRD2, BMPR2, NAA50, ZKSCAN5, CEP250, MANEA, PPP3CB, CEP95, KCTD20, EXOC4, CCDC97, SPHK2, ARL6, B4GALT7, TTK, MRFAP1L1, DCK, MYG1, KAT7, PTK2, AIFM1, SLC20A1, TCF12, SPTLC2, FRAS1, TNKS, RGL1, TMEM91, PCM1, KLHL7, XRCC6, CBX3, RBBP8, NGRN, PPIL3, DHDDS, STK17A, PNISR, HNRNPU, CBX5, GAK, SPRED1, RPS29, FADS1, PSMD12, NFKB1, MACO1, TARS2, SRP54, MORF4L2, API5, CISH, SLC25A19, NDE1, AIRIM, PPP4R3B, CDC42BPA, POGLUT3, MYNN, TFAP2A, COPB2, RSPRY1, TXNDC12, TAF1D, TACO1, SEPTIN11, PSMC4, MKRN3, UBE2L6, RPL34, RBBP6, ZMYND8, RBM19, ORC6, ZSCAN26, SMCR8, ATL3, GNL3, XRCC2, RMI1, SMAD4, PBK, USP48, ZNHIT6, PRPF40A, CNTN5, CARNMT1, RPS27, MTERF4, FAM156B, LMNB2, ZSWIM8, RPL14, ZFP36L1, GSTO2, TINAG, MTPAP, LMAN2L, MIA2, RSRC2, COX5A, CDC37, HMGCR, ZNF691, EIF2A, KDM4C, TRUB2, SLC9A3, SEC22B, MARCHF7, KDM6A, SURF4, UTS2B, FEM1B, PCF11, ALKBH1, RAPH1, GPSM3, TTC5, POLQ, EDRF1, TRIP4, CAPZA1, ANTXR1, RNF6, ZNF546, PIK3R3, AHCYL2, ACVR1B, PSMA3, UBAP1, CATSPERG, HFE, SAMD4A, DDA1, DIAPH2, DPAGT1, HNRNPC, RAB13, ZC3H8, SARNP, ATP1B3, PRRT2, MUS81, TGS1, CCNT2, NGDN, NPM1, MIGA1, C5orf15, KISS1R, NDFIP1, FAM162A, DIMT1, ATP5F1E, SSBP1, SIK2, UBE2Q2, H2BC13, TMEM88, ZNF24, SLC2A3, SLIT2, KHDC4, RPS12, TMED10, H4C1, CTDSPL, GAPVD1, GGNBP2, LBR, BPNT1, RPS27A, NMT1, ZRANB2, VPS4B, CDCA3, SEC61A2, VPS26C, MAP3K7, MED13, SLC1A4, PPP2R5C, POGLUT1, GTPBP10, IFIT5, AFG1L, H2AC13, SYNPO2L, NFIC, RPS15A, NUFIP2, TOP2B, KIF23, GOLM2, RSL1D1, NDUFB6, SUCO, ECT2, COX14, LARP1, RAB7A, RTTN, JARID2, RPSA, HMBS, MSRA, H4C5, RPS24, RPL7L1, TRAF6, ACTR3, GOSR2, CTNNA2, NCAPG, ZNF569, USP16, VAMP4, CRY1, ARHGAP11B, RPS6KA3, SART3, ARMCX5, PTDSS2, STT3A, H2BC5, CNOT1, MTX1, MRPL39, ZNF638, LEPROT, ANAPC16, SPATA31A7, NFAT5, EFCAB5, BIRC2, ATP5PF, SMC4, WLS, EED, MYL12A, N4BP2L2, UTP25, COL5A2, ELOVL6, MIS18A, UPF3B, DHX9, STEEP1, ZSCAN16, CRCP, ETFBKMT, GNPNAT1, LTN1, DENND5A, NOM1, SGSM3, RPS18, BBX, LONP2, N4BP1, ZNF461, UBE2H, VDAC2, PPM1A, HEMK2, NR6A1, LDHB, ELF2, SLF2, ZBP1, PGRMC2, ZFAND5, DDX59, CCDC6, RRS1, SRSF1, KATNA1, CFL1, AJUBA, VCF2, GLG1, SACK1C, PRKAB2, TXLNA, SYNPO2, BRD8, WSCD1, NR2C1, RPL12, RPL13, PRKDC, ZNF207, GIMAP8, CACNB4, YWHAG, GTF2E2, IGFBP3, FLOT1, SMIM14, FSCN1, ZNF608, THAP1, H4C2, LUC7L3, RRP15, OTUD6B, STAM2, HOXB2, MIER1, DMC1, SRF, GSK3B, CCN6, SNRPB2, SSBP3, EHBP1, ZNF581, CRKL, TEN1, SNAPIN, SNX9, EEF2, PARK7, FRA10AC1, CKS2, GPATCH8, RAN, SKAP2, ADIPOR2, BRCA2, CDKN2C, MRPS24, ABTB2, SPIN1, BTBD1, AKAP8, ACTB, STARD3NL, TTI2, ZBTB40, GINS1, PCBP2, SHROOM3, ARIH1, HACD2, AMD1, OSBPL1A, RYK, NFIA, SNAPC1, CWF19L1, LMNB1, MVB12A, CFLAR, DFFA, ZNF507, IL26, ARL13B, VWA8, PIGV, SNAP23, CMSS1, INO80D, ZNF613, ARL14EP, CLIC1, ARB2A, WDR37, THAP9, TRIM33, VMP1, MGME1, TJAP1, NKIRAS2, AAGAB, GMNN, EIF2S3, FRS2, ZNF821, TOR1AIP1, SIAH1, ZBTB1, CHFR, ATP6V0D1, FASTKD3, GEMIN7, MARCHF5, NDC1, RTN3, LNPK, ARL5B, SMG6, PPAT, MRPL16, CENPN, MATR3, CUL1, ATP5F1B, DAAM1, AP3S1, H2AX, ARHGAP11A, PRKCI, KDM2A, EML4, C12orf57, MRPL49, TRA2B, ZC3H6, RPL23, ANKZF1, DHX33, SNX13, PACRGL, WRAP53, EHMT2, YOD1, PEX13, PPID, POFUT3, CSTF3, C1orf52, CSNK1A1, HOXB4, EMP3, CENATAC, ZNF780B, SOAT1, TRIM27, GSE1, IWS1, SPCS2, ASXL1, OSBPL9, NFIL3, ATRAID, CASC3, CAMKMT, TUBB, RAD50, RGMB, CISD2, RPL3, PFDN2, UGCG, ADAM17, SNRPE, CA11, PIGW, HNRNPDL, PNPLA4, SF3B6, MTREX, HIVEP1, EEF1A1, COPS8, POLR1E, PPIB, OGFOD3, PSMA6, RPS5, LETM2, VPS29, ARAF, TAF9, APBB2, IARS1, IRF2BP2, MRPL38, GRPEL2, PDE4D, TM2D3, ERBIN, TERF2IP, METTL18, CLK4, SNRPG, TIMELESS, PMS1, GOLIM4, PTBP1, HACE1, CITED2, DNTTIP2, PCGF1, RHOA, OR1F1, DHX16, TTC3, TMBIM4, GPR61, UNC45A, MESD, COPB1, PHF19, ALG8, B2M, MRPL3, CHD8, H3C7, BMERB1, POTEG, NDUFS6, NACA, TMEM60, RNF25, NCOA3, SNX1, AGO2, MKLN1, HSPA4, PHLDB1, SYF2, RPS9, DCDC2, SLC35E3, BAHCC1, NDUFAF2, CCDC28A, NOL8, PEMT, RTCB, TBK1, ATG4C, DLST, HNRNPLL, HSP90AA1, SNX2, BARX2, MED6, RNF150, SLC25A53, CD164, NDUFB10, ERLIN1, NADK2, SEMA6A, ID1, HOXD8, UBE2B, IMPACT, PSMC6, PRP4K, FOXM1, CCDC88A, KLHL28, ARID1A, GON4L, ACVR2A, AKIRIN2, NPAT, HOMEZ, MRPL19, SON, FCSK, SQLE, ACADM, PKM, EMSY, CWC22, CXXC4, CTNNA1, MYC, RNF44, RPTOR, BLOC1S4, PSMD7, GTPBP3, RPS4X, WDR81, NUP35, IMMP1L, ARSB, FUNDC2, NR4A3, SMARCC2, WDR45, CEP164, ZGRF1, DDX3X, MAP4K5, NEK8, SKA2, DARS2, NEURL4, ANAPC7, DNAJA3, TMEM254, NOP56, TIAL1, ACOX3, ZW10, RBM25, DHRS13, IKBIP, UBR4, ARK2N, CCDC59, AKT3, MRPL33, RPA3, RWDD2B, ENSA, DENND4C, SLC7A8, RPL19, SLC33A1, CEP192, SERBP1, GULP1, ZMIZ1, KIF20B, KCNG3, FTH1, TMEM222, SEPTIN6, MORN4, NIPA2, ATP10D, NUP43, PSMB6, CCDC90B, PFN2, MTDH, ZDBF2, DENND4A, ATF7IP, NCKAP1, YIPF4, C9orf78, FBXO17, GPANK1, BCL7A, DEDD, SURF6, ATP6V0B, CREBRF, UQCC4, NUCKS1, RPL37, DDX21, FAABTP, IRS1, GBF1, REX1BD, LIN7C, ANXA4, LATS1, TRMT13, ZDHHC5, PPP1R8, CCDC83, RPS6, RAB11A, CUL2, VTA1, SRSF7, BCAT2, EPRS1, NCK1, POLR1B, MTRFR, SLC25A3, WNK1, ZFHX3, FOXP1, TIPARP, JMJD1C, EIF5A, GOLGA4, EWSR1, CFAP410, MED12L, FAM171B, ISY1, TWF1, DLGAP5, SLC12A6, NOMO1, TRA2A, NCAPH, PSMC2, IBA57, UBXN4, JTB, ARFIP1, AUNIP, RPS11, TXNL4B, H4C8, SIX1, STAT5B, ADD1, KPNB1, MON2, PFN1, PPP4R2, NUDT5, LAPTM4B, PDIA4, EIF3F, RPL9, PPM1G, ZNF197, THOC1, DRAM2, ATP5MK, FARS2, RPRD1A, POP5, CLUL1, KLHL24, GAD1, MPND, CHTOP, COX6C, MCL1, HP1BP3, ATP6V1C1, DBF4, NFKBIL1, IFT74, LTO1, VIRMA, FBXW4, PSMD3, CTDNEP1, NDUFS3, ATP1A3, ERN1, MRPL15, C11orf58, NUP155, SNX27, RNF139, MAGEF1, RBM27, GOLGB1, FBXO5, C2orf69, SOX5, UFC1, MKRN2, CBX4, CTNNA3, RAD52, SEPHS1, IGLL1, ECH1, PTPN14, DHX15, COQ10B, SPCS3, USP14, ALG10, BCL2L12, NDUFA3, RASSF8, RRM1, SNRPB, ATR, ZNF146, CASP8AP2, FGD6, PTCD3, OSGEPL1, ID3, NUDCD2, SAE1, ALKBH8, C21orf91, PRR11, NSRP1, ISCU, SGCE, DBT, KIAA0586, ORC5, INO80, PEX10, LENG9, SCAF8, PDGFRA, WSB1, PRRC2B, MBNL1, ZNF562, CTDSPL2, STK26, SLC39A1, STIM2, HEXIM1, ARPP19, KLHL8, ZMPSTE24, ERH, EDEM2, ESCO1, NEMF, PAIP2, UBQLN1, DBF4B, DMTF1, DXO, RPL29, ZFYVE26, SLC25A33, PDE3B, RPL23A, UBLCP1, MRFAP1, LARP7, KCNH1, POLR2K, NOL11, UQCRH, RLF, PKP4, UBL3, SNX11, CALM1, MRPS7, ASMTL, EMX1, NUDT3, NVL, GATA6, DIDO1, ELOC, FXN, WDR75, ITGB3BP, USP1, CLTA, LPP, LIMA1, SIN3A, SPECC1L, TRIM7, CLSPN, GADD45A, RPF2, COPS5, ERLEC1, CCNB1IP1, SPRY4, PPFIBP1, RPL35, MAPK6, MTFR1, PHGDH, FAM163A, MPDU1, LTV1, CERS5, TMED7, GSTA4, ANXA7, METAP2, ENOPH1, TSACC, WEE1, BTF3, NEDD1, GTF3C6, SMIM19, XPO1, RABAC1, USP36, BTBD2, KDM1A, RBX1, SNX17, NDUFC1, GPAM, ERBB3, COPS6, ZNF622, ZFC3H1, RNF2, NMD3, NUAK2, TGDS, BNC2, TIAM1, FOXJ2, DAB2IP, UBE2C, NINJ2, HAUS3, ZNF667, ABL1, LANCL1, ARV1, ZSCAN20, YEATS4, ZNF646, UBR1, ADGRL1, ZNF10, HNRNPUL1, CLDN11, ZNF41, ODF2L, DPP9, APEX1, TMX2, CAMSAP2, NDUFB5, GOLPH3, PCBD1, PRELID1, RAVER1, SAMM50, FEM1C, BCR, GRAMD1A, PNN, GTSF1, ZNF518A, PNPLA6, USP30, PBDC1, NARF, EIF3E, H2AC21, AHSA1, POLR3C, ZBED5, APOO, ZC3H15, AGPAT1, TBC1D15, H3C2, CCDC9, NUCB1, HNRNPL, H2AC6, PRKG1, GLI1, NKX2-2, GEMIN6, GGPS1, TMEM87A, MAP4, HS2ST1, CREM, RPAP3, NXT2, OCIAD1, L1CAM, PDE12, CCT7, RPL17, RAD51AP1, NDUFS4, RPL37A, PPP1CC, PANK2, PIK3C3, ANGEL2, TMX1, EIF2B1, FGFR1, UTRN, HNRNPD, COQ3, RSRC1, TM9SF1, SRRM2, TRIM8, PM20D2, UBE2J1, ATP9A, C18orf54, UBE2K, GRK5, NARS1, COX18, TMEM97, RAB10, APP, PTGES3, ZFAT, ATP5F1A, WRN, HK2, MARS2, MLLT10, DPF2, VPS35L, ZRANB3, CHRM5, LRRC1, MORF4L1, TCF7L2, PROSER3, TTC31, LSM1, NELL2, UBE2D3, NUBPL, TCERG1, HNRNPK, FUZ, ZNF621, HOXC8, CNOT9, GNAL, ABCE1, INSIG2, WAC, SEMA3D, DNAH3, NFIB, CDK17, NUP210, DTWD1, MARK4, LYRM2, EIF3J, LENG8, JPT1, FASTKD2, CUX1, PHF21A, PABPN1, PTPN4, PBX3, KDM3B, MTR, HMBOX1, PTRHD1, ANP32E, DNM2, CNPY4, WBP4, STRN, SMC2, ANG, RABL6, DDHD2, TAB2, COQ8B, RAB9A, DHX36, RPS3A, DNAJB6, CDKN1B, ERAL1, PIP5K1B, ATP10A, NFXL1, CEP68, RNF41, MNAT1, FBXO8, SAP30BP, PSMG1, ZNG1B, ZBTB4, POC1B, NFE2L1, DOCK4, TMX3, H4C12, ZFP30, PSMC3IP, PRCP, TBC1D5, HSPD1, LARP4, DCP2, PYGL, CHRNB3, SNRNP70, SNX3, ZNF350, VPS13B, TRAPPC11, MRPL22, CDC20B, HSD17B12, POLR2H, GPBP1L1, YTHDF3, ZNF567, FBXO36, RO60, PRRC2C, GNL2, AZIN1, BCAS2, LIG4, REL, ELOA, RPL7, EZH2, CCAR1, U2AF2, ELP3, SCHIP1, MAT2B, ILF3, TRAPPC6B, TFCP2, SPATA1, PPP1R10, TRIM37, CCSAP, ACTG1, RPAIN, CIPC, SOX4, DCLRE1B, ZNF579, CLPX, METTL14, GPHN, ENPP4, USP17L2, RMND5A, MRPS10, SLC7A5, PTOV1, RAF1, NOL7, ATP5MC2, SLC25A40, HAPSTR1, R3HCC1L, KLF10, E2F7, CASD1, RPS14, NIFK, NPR1, RBBP4, ID2, RPL26L1, TOP2A, H4C11, BNIP1, H2BC21, CFAP418, YWHAE, CDC6, PITX1, ZRSR2, RPS26, ETNK1, ALG5, BCL10, AP1G1, GOT2, PON2, ZNF790, TGIF1, C1orf54, BPGM, GRSF1, SFPQ, DNAJC9, GABARAP, UHRF1, CCDC137, RAB3GAP1, VEGFC, PHF12, PSMA2, FOXN2, ARMC1, NUCLEOLIN, CACYBP, GLOD4, TMEM209, PPCDC, EGR1, KDSR, CCPG1, POLR1G, TLCD1, CA14, PPP1R35, MRO, IGF2BP1, USP32, ZKSCAN2, FLVCR1, NOC3L, CFAP36, WDR33, RNF13, MLIP, TMEM117, SMG7, ZNF839, MBIP, CHD2, SDHAF4, LENG1, MICOS10, CMC2, MBOAT1, NBAS, YARS2, CUL5, HSPA1B, ADAMTS1, MYL12B, SLC1A5, HES7, SPAG1, ZCCHC2, AUTS2, ELK4, PRC1, AKAP4, SNX15, SMYD4, ADNP, BTN3A2, OLA1, HOXC9, PUM1, EEF1G, SLC38A6, OGA, PPIA, IMPA2, YAE1, PCDHB1, RAC1, PRMT3, LRCH3, SNAPC5, SRGAP1, RFT1, ZNF432, ERCC4, ZNF143, RAP2B, PRPF3, FANCM, TNFSF13, KIF21A, NCOR1, IVNS1ABP, TOB1, TNFAIP1, CHUK, TDG, TXNDC9, SGO1, RPN1, CDV3, IER5, RBM33, LTAP1, ZNF133, PIGL, ZCCHC10, DPH5, CITED1, EIF3L, DHX35, ZNF318, HSPA9, ZNF326, SRP9, DCAF8, SELENOT, PERP, DRC9, POM121C, OXLD1, MTERF1, DIS3L2, RAB30, BTAF1, TBL1X, ZSWIM7, CEP290, NAA30, PRDX1, H1-2, FAM13B, SH3GLB1, KRR1, MTHFD1, KIF18A, TIMM17A, SMAD9, SET, MED31, DCTN4, C14orf119, WARS2, CENPC, TXNL1, COMMD3, TRRAP, PRORP, EML6, RPL35A, ANKRD40, ZNF778, FOXO1, TOMM7, AAR2, SMDT1, JADE1, ANKRD12, SRSF3, CYB5D2, EFNA5, FBXO11, ZNF639, PPP2R5A, H2AZ1, PTEN, RNF19B, PDCD11, ATP23, TMEM230, DDTL, NEK1, SLC38A2, NUP205, TMEM69, ATP6V1G1, AP3B1, AMBRA1, ARL4A, MSANTD3, SAP18, TSC22D1, RPL28, PIGS, MED7, C4orf46, ZDHHC17, FSD1L, DYRK3, TM9SF4, USP47, RCOR3, SGPP1, GORAB, ISL2, ZNF213, RCOR1, HAX1, IRF2BP1, ZHX1, EXT1, CSPP1, GBA1, GJA1, ERC1, PSME4, LSM14A, PTPA, CYB5A, VCPIP1, SENP7, LPXN, PAFAH1B2, SSU72, SMARCAD1, COTL1, PAFAH2, PIGK, ATF6, ATF5, DCAF6, ADGRA1, SORT1, SKP2, RPL11, CLU, RPS25, AKT1S1, GCSH, PRICKLE1, TXNRD1, URB2, MSMO1, BACH2, VPS33A, ZNF580, APPL1, SMU1, CASZ1, CLIC4, SMYD5, ARFRP1, C12orf60, UBAP2, SOCS4, MRPL40, G2E3, IRAK1BP1, FRMD6, WDR76, IDH3B, ARL6IP1, TTL, ADGRG6, SKA3, TRIM13, EAPP, TMEM128, GEMIN8, SPCS1, C9orf72, C5orf34, ACP1, HERC4, PARL, RPLP0, SNRPA1, ECHDC1, METTL21A, CCDC102B, SLF1, BBS4, SEC11A, HCFC2, MPHOSPH8, CYB5B, H2BC9, ZNF571, GMFB, KANSL1, PPME1, NIPSNAP3A, MRPS35, ZNF512, UBE2D2, RAD51B, ATG16L2, CHM, CETN3, ERAP2, MAGOHB, LRRFIP2, SPTBN1, PCNX4, ATP6V1A, RPL36, MGAT3, PPP2R5E, TMA16, RPL41, EFHC1, DDX19A, WDR5B, ARRDC3, RAB2A, TNPO2, ALKBH5, BCL6, WDPCP, CNOT11, NXPE3, DPY19L4, PHIP, H2BC15, DMBX1, SERTAD2, ZC3HC1, POLR3E, BLK, TSNAX, RPS23, RPLP1, TOX, UBXN8, BCCIP, RNF7, ELP1, PJA2, TPX2, SMG1, PIP5K1A, STAG1, DRC8, PPP1R12A, CALU, TMBIM6, C1QBP, CSNK1G1, H3C4, PURA, RAPGEF6, ZNF292, FAM234A, MLLT11, NOL12, PSMA1, CDC45, CTNNB1, PRDM5, DYNLL1, AASDHPPT, GALK2, EP300, PARP1, ELOB, TRAPPC13, CPPED1, RBM15, MCM7, H2BC26, BMI1, CARD8, HSPA4L, ZNF428, SPRY1, SP9, USP45, HDHD2, ATAD1, CLASP1, GNG8, KDM5A, RLIG1, INTS8, GTF3A, ANKRD13C, PXDC1, ACTR8, STAMBP, RBM4, ENTREP2, NFKB2, POLR1H, CLCN3, UBE2T, SMAP2, SIRT5, P4HA1, PAN2, ZNF460, ATE1, NEBL, BROX, GPBP1, EXO5, HMG20A, LRBA, PPHLN1, UBB, FBXL15, MTMR11, BLVRB, USP11, IFRD1, ZNF184, TRIM52, CBLL1, GOPC, RPL38, H4C14, TTC28, ZFR, UFSP2, MCMBP, SDAD1, OARD1, XRCC4, RPS3, ACIN1, HOXB3, PSMB2, H2BC11, LSM8, KMT2E, LIPT1, VEZT, VPS37A, ZNF524, METTL15, TMEM165, GLUD1, SRRT, ADSS2, NRBF2, ZBTB5, RNF4, PLS3, ZNF382, RANBP9, AGA, TM9SF2, USF1, CENPF, LUC7L2, CTNND1, BDP1, HEATR6, ACBD5, RFX5, ZMYM2, CCDC106, GADD45GIP1, ATF2, RARS2, HMGN4, FKBP14, COPZ1, MEX3C, HSPA8, DNAJC27, FAT1, NSD1, PLAC8, DNAJA1, OSBP, MMADHC, TSPYL1, NAA15, OGT, RPL27, TMEM107, ANXA2, CCDC66, ZBTB6, NDUFC2, SNCA, PRPF39, BRD2, ZNF516, KDM3A, NDC80, RBL2, NCOA7, WASHC4, SENP6, ARL4D, PEX12, HOMER1, BMPR1A, TSG101, TEAD4, CAAP1, MOB4, ZBED3, UGDH, BRIX1, EFNB1, RPL4, MTUS1, YTHDF2, TMUB1, COL3A1, FANCC, METTL13, LSM6, CYP51A1, PCBP1, AP1M1, RBMXL1, UBC, NRSN2, KCTD3, GHITM, LZIC, OAZ3, ZNG1F, MRM1, PPM1B, URI1, FIRRM, FDPS, NIPBL, MAML3, SF3B4, NMNAT1, XRN1, MRPL1, CREBL2, NUSAP1, YBX1, RHOT1, MTMR2, DSTN, EGLN1, RBM8A, DYNLT2, H2AC18, SKIDA1, TNPO1, PRPF6, PFDN1, MAD2L1BP, UQCRC2, STRADA, FOXC2, COX4I1, SLFN11, THAP7, RAB2B, TTC14, SMARCE1, SCO1, GOLGA6L10, FER, RPL30, HADHB, ANKRD42, HSD17B11, FANCL, KNSTRN, CILK1, RCHY1, SMN1, INTS2, NETO2, SPO11, PIGU, PSMA5, CLK2, HSP90AB1, LTA4H, RTN4, BAG2, AZI2, FAM120AOS, TBP, MRPS14, MARCHF6, TOMM22, UBR2, EIF2S1, HOXA3, HNRNPA3, EEF1B2, RTN4RL2, NFKBIB, SCRN1, ARNT, ANXA2R, EPC2, OTUD7B, SRSF2, ELAC1, YIPF1, TENT2, SPDYE6, ALG10B, IP6K2, RERE, GRB2, RPL24, SYNCRIP, SETDB1, APPBP2, TMEM33, MPZL1, HEY1, COX7C, FBXO43, CIP2A, PHF5A, CDKAL1, VPS45, FASTKD4, ASAH2B, ADM, SNX5, NFU1, METTL8, TRMO, HOXC6, AK3, CD8A, CCNB1, SYNRG, CNNM2, GDPD1, SLU7, CDK5RAP2, OBI1, RPL10A, EIF4B, ARL3, C5orf24, TIA1, ZBED8L, H3C14, SLK, INHBC, ATXN2L, SDE2, KBTBD2, TAF11, CRYZ, LAPTM4A, PIM1, CCDC47, TTF2, CPSF6, RNF43, GORASP2, PPWD1, NOP2, SCAND3, KCNH5, H2AZ2, MTOR, SRSF11, SH3BGR, RAB33B, MCUB, TMEM168, RBIS, CDK13, TRIM25, SCYL3, ECI2, VPS13A, FNDC3A, RPL15, DCAF7, SLC49A4, ETFRF1, MPC2, KIF27, ZFX, ETAA1, DAD1, OTUD4, AASDH, CNPY3, YAP1, HNRNPA0, SECISBP2, PPP2R2A, FUBP1, ZNF226, NAA25, RPL26, ATF7, ADAM9, CCNT1, TNKS2, ACBD6, ATG13, IMP3, SIRT4, ZSCAN2, RPL18, ACTR1A, COX20, C6orf62, KNL1, H3C10, NPM3, EMG1, MED13L, PTCH1, DNAJC10, PCMTD1, NR2F1, ENAH, RBM34, LYPLA1, STAG2, ZNF831, CCDC167, ZCCHC4, KPNA5, ZNF780A, MN1, CEP135, TTC33, SAFB, CLK1, THAP2, HADHA, XBP1, LRRC41, ZSCAN22, NSA2, TTC23, GSTCD, DEPDC1B, ZNF7, STIP1, TBL1XR1, PRPF38B, USP25, ACO1, HOXB7, HNRNPA2B1, TUT7, PARP4, BCAS4, BRAF, ZNF337, ASPM, CCN1, WNT5A, RUMY4, PBRM1, ALDH18A1, PABPC1, FBXL7, WDR46, PRRC2A, REV3L, ARID3B, SHF, ACTR6, USPL1, HDAC2, BCL2L13, ZNF212, SSB, SGTA, AP5S1, WDFY3, DNAJC2, VCP, RNF26, EIF4A1, MTF2, FAT4, FXR1, NECAP1, UCK2, CCNA2, ZBTB41, HSPE1, ELOVL4, RBM3, ITGAV, BRF2, CDK7, CDC14A, ALG14, CGGBP1, GBE1, KIAA1586, GRIN2D, ARSK, CCNI, KDM5C, DNAJC7, MAP3K20, FAF1, CISD1, DIPK1A
